Source: Rummagene, which extracts columns of genes from supplementary tables. Genes are given as human symbols even where the study used another organism, and not in the table's order.

Genes (33): ARHGEF37, ATP5MC3, CENPF, CLDN17, FAM199X, FARP1, FLT1, GRB10, ING1, JMJD8, LARP1B, LIF, LIMA1, LRIG3, LRRTM4, MACROD1, MICAL3, MTA3, NME1-NME2, PIK3R1, PIP, PLCB3, POLR2B, PRB2, PTPRS, RBM28, RNASEH2C, RRAGD, SELENOW, SLC67A2, SNRNP25, TFF3, VMAC
Column: mmc5.xlsx-Sheet1-Gene_name

Genes (189): AFG3L2, AGK, AMACR, AMN, APPL2, ARHGAP39, ARHGEF37, ATL1, ATP5MC3, AUTS2, B3GNT3, B4GALT2, BCL2, BLMH, CBR4, CCDC59, CCDC88A, CCR1, CCT6A, CDK6, CENPF, CLDN17, COA1, COBL, COX16, CREB3L1, CTXN1, CUX2, DAB2, DDX19A, DMBT1, DMTN, DNASE2, EEF2K, EXTL3, FAM114A1, FAM135A, FAM199X, FAM217B, FARP1, FASTKD4, FBXO25, FBXW4, FCRL1, FH, FLT1, FNIP1, FOSB, FRS3, FUCA2, FXYD3, FZD10, GGCX, GNPAT, GPATCH4, GRB10, GTF2H1, GTF2IRD1, HOOK1, ID4, IFT80, IGF2BP3, IL23A, ING1, IRX5, JMJD8, KDM1A, KIF16B, KIF1C, KRTAP2-3, LAMC1, LARP1B, LARP6, LCE2C, LDHB, LIF, LIMA1, LMCD1, LRIG3, LRRTM4, MACROD1, MED12L, MICAL3, MRPS18B, MRPS26, MTA3, MTG1, MTSS2, MUC1, MUC4, MUC7, NAP1L4, NBAS, NCK1, NDUFA5, NDUFS8, NEB, NICN1, NIT2, NME1-NME2, NPM1, NREP, NUDT14, PAPSS1, PARD3B, PAX1, PDP1, PIK3R1, PIP, PITX2, PLCB3, PLEKHA5, PLTP, PLXNA1, PLXND1, POLA1, POLR2B, PPP1R3E, PRB2, PRB4, PRPF40B, PSEN2, PTGS1, PTMS, PTPRM, PTPRS, PUM3, PYCR1, RBM28, RCAN1, RNASEH2C, RNF152, RPAP2, RPL14, RRAGD, RTKN, RYR2, S100P, SEL1L3, SELENBP1, SELENOW, SHISA4, SHROOM3, SIPA1L3, SLC18B1, SLC29A1, SLC29A4, SLC5A1, SLC67A2, SLC7A6, SMARCD3, SNRNP25, SNX21, SORBS3, SUSD4, TBC1D3C, TBC1D4, TCEAL3, TFF3, TMEM185A, TMEM68, TNC, TNKS, TNS3, TPD52, TPM1, TRIM17, TRIM33, TRNP1, TTC28, TTF2, UBE2E3, UBE2G2, UBE2Q2, UBXN10, UBXN7, VEGFB, VMAC, WDR7, WNT2B, XPA, XPOT, ZNF532, ZNF609, ZNF717, ZNF784, ZNF789, ZNF813, ZNF84
Column: mmc6.xlsx-Sheet1-Gene_name

Paper: PMC11665405
